Gene lists read by software from the paper's tables and supplementary files (Rummagene). Names were converted to human gene symbols, whatever the organism studied; row order is not kept.

Genes (6): MECP2, SCN1A, SLC2A1, STXBP1, SYNGAP1, TSC2
Column: 13041_2018_Article_392.nxml--P_LP_gene_recurrent_no
Caption: and burst-suppression EEG at postnatal 22 day and hypsarrhythmia EEG at 4 months (Table **5**)  Clinical features in OS, WS, LGS, Doose, GLUT1-DS, Rett, TSC, UEE and UE patientsKCNQ2SCN2ASTXBP1ADSLKCNT1CDKL5SYNGAP1SLC2A1MECP2TSC2SCN8ACACNA1APCDH19GABRB3GABRA1CHD2VRK2ATP1A2TSC1SLC9A6

Paper: PMC6125990
